Paper: PMC7616366 (part 2 of 2)
Gene lists read by software from the paper's tables and supplementary files (Rummagene). Names were converted to human gene symbols, whatever the organism studied; row order is not kept.

Column: BLOOD_BLD-2023-021426-mmc5.xlsx-DEGpatterns_genes-Group_10
Genes (507): AAK1 ABCA1 ABCB1 ABCD1 ABI1 ADAM17 ADAM8 ADAT3 ADGRG1 AGO3 AGO4 AGPAT4 AHNAK AKAP13 AKAP8L AKIRIN2 ANKRD12 ANXA3 AP4E1 APOL6 ARFGEF1 ARHGAP23 ARHGAP29 ARHGAP31 ARID4B ARID5A ARIH1 ARL4A ARRDC3 ASAP1 ATG2B ATP10D ATP2B1 ATP2C1 ATRX ATXN1 ATXN1L ATXN3 BASP1 BAZ2B BCAR3 BCL6 BHLHE40 BIRC2 BIRC3 BLTP1 BLTP3B BMF BMP6 BPTF BRAF BRD1 BTAF1 BTBD9 BTG1 C4orf36 CACNB2 CALCOCO1 CALCRL CAMSAP2 CAPN2 CASP10 CASP7 CAST CCDC82 CCNDBP1 CCNG2 CCPG1 CCR7 CD109 CD70 CDC34 CDK17 CDS2 CEP112 CEP170 CERT1 CFAP251 CFLAR CHD2 CHD9 CHIC2 CHMP2B CHN2 CLIP1 CLK3 CPM CREBBP CREBRF CRY1 CSNK1A1 CSNK1D CTNND1 CYLD CYRIA CYTH1 CYTH2 CYTH4 CYTIP DAPP1 DCSTAMP DDAH2 DDX39B DENND1B DENND5A DEPP1 DHX38 DLG4 DMTF1 DMXL1 DNAJB4 DNAJB9 DNHD1 DNMBP DOCK10 DPYSL3 DSC2 DUSP18 DUSP4 DUSP5 DYNLT3 DYRK1A EBF1 EDN1 EEIG2 ELAVL4 ELF2 ELF4 ELL2 EMD ENTPD4 EPS8 ERG ERN1 EVI2A EVL F11R FAM13B FAM169A FAM193B FARP1 FBXW11 FEM1C FER FGFR1OP2 FLT1 FNBP1 FNBP4 FNIP1 FOXJ3 FOXP4 FRMD6 FRYL GADD45B GAK GALNT4 GARRE1 GBP2 GCH1 GCNA GFOD1 GIMAP4 GINM1 GLTP GNA13 GOLGA4 GOLGB1 GPBP1L1 GPR132 GREB1L GXYLT2 H1-2 H2BC15 H2BC5 H3-5 H3C10 HAMP HBP1 HECA HELZ HERC3 HIPK1 HIVEP1 HIVEP2 HLX HMOX1 HOXB5 HYCC2 ICAM1 ID3 IDS IFNGR1 IFRD1 IFT20 IGF2BP2 IKZF2 IL10RA IL12A IL15 IL1RN IL6ST ING4 INO80D INSYN2A IQGAP1 IRF4 IRF8 IRF9 ISG20 ITCH ITGA2 ITGA5 ITGAV ITGB8 ITSN2 JHY KANSL1 KAT6A KBTBD8 KDM5A KHNYN KIF1B KLC1 KLF9 KLHL2 KLHL28 KMT2C KRABD2 KRAS KSR1 LATS2 LCOR LENG8 LIMD2 LITAF LRCH1 LRRC8B LRRFIP1 LRRFIP2 LSR LUZP1 MAFG MAGI1 MAGI3 MAP1LC3B MAP1LC3B2 MAP2K3 MAP3K2 MAP3K3 MAP3K7CL MAP4K3 MAP4K5 MAPK8IP3 MAPKAPK2 MARK4 MECP2 MED13 MED13L MEF2A MEF2C MEI1 MIDN MINDY2 MOAP1 MORC3 MTMR3 MYADM MYO1C N4BP2 NAALAD2 NCKAP5L NCOA3 NDRG1 NDUFV2 NF1 NFAT5 NFKB2 NIPBL NLRP12 NOP53 NOTCH1 NPEPPS NPHP1 NPHP3 NPIPB3 NR3C1 NUP210L NUP98 OCIAD2 ODF2L OFD1 OPTN OSBPL2 OSBPL8 OTUD5 PANX1 PCMTD1 PDE4DIP PEAK1 PFKFB3 PHF1 PHF20L1 PHLDB2 PHLPP2 PIK3C2A PIK3CA PIP5K1C PITPNC1 PJA2 PKN2 PLAU PLEKHG1 PLEKHG2 PLEKHM1 PLIN3 PLK3 PLXNA3 PNMA1 PNPLA8 POGZ POU2F2 PPFIA1 PPIL4 PPP1R15B PPP1R18 PPP1R3B PPP2CB PPP6R3 PRNP PTGS2 PTK2 PTPN1 PTPRE PXDC1 R3HDM4 RAB21 RAB22A RAB5A RALGAPA1 RAP1B RAPGEF1 RAPGEF2 RASA2 RASD1 RASSF8 RBAK RBM47 RBM48 RBM5 RC3H1 RC3H2 RDX RELA RELL1 RFX1 RIGI RIOK3 RIT1 RNASEK RNF111 RNF149 RNF19B RNPC3 ROCK1 RPL39 RPS6KA5 RRAS2 RTN4 RUFY3 S100A13 S1PR1 SAMD8 SDCBP2 SEC14L1 SEC24B SERINC1 SESN3 SH2D3A SH3BP5 SHC4 SIK3 SIPA1L1 SIRAL2 SLC24A1 SLC2A3 SLC35E4 SLC35G2 SLC36A4 SLC41A2 SLC43A2 SLC9A7 SLC9D1 SLFN5 SLMAP SLU7 SMOX SNRK SOD2 SOS2 SP100 SP3 SPAG1 SPAG9 SPP1 SPRED2 SQSTM1 SREK1 SSBP2 ST3GAL6 STAT3 STK17A STK24 STX11 STX12 STX3 STX5 STX7 SULF2 SULT1B1 SULT1C4 SUPT6H SVIL SVOPL SWT1 TAB2 TANK TAX1BP1 TBC1D23 TEPSIN TES TGIF1 TIPE1 TLE3 TM9SF3 TMEM102 TMEM125 TMEM140 TMEM217 TMEM65 TMF1 TNFRSF9 TNFSF4 TNKS2 TNRC6B TNS3 TOX TOX4 TP53BP2 TRAF6 TRAM1L1 TRIM22 TRIO TRIP11 TRPC4AP TSC22D2 TSLIG2 TSPYL1 TTBK2 TUBB2A TVP23C TWSG1 U2AF1 UBA6 UBALD1 UBE2B UBQLN1 UBXN1 UBXN7 USP12 USP15 USP32 USP34 USP38 USP47 USP53 USP9Y VEZF1 WASHC4 WDR37 YPEL2 ZBTB43 ZBTB5 ZC3H11A ZCCHC14 ZEB1 ZFHX3 ZFP28 ZFYVE9 ZKSCAN8 ZNF154 ZNF165 ZNF260 ZNF267 ZNF350 ZNF394 ZNF410 ZNF432 ZNF440 ZNF460 ZNF471 ZNF641 ZNF776 ZNF791 ZNF800 ZSWIM4 ZYX ZZEF1

Column: BLOOD_BLD-2023-021426-mmc5.xlsx-DEGpatterns_genes-Group_11
Genes (23): AMN ARL17A ATOH8 BCL6B CACNA1A COL27A1 COL6A2 DSEL ERCC6 EVPL FAM181B FOSL1 GPR25 GRM6 HMCN2 HS3ST1 KCP KISS1R KLC3 SPTBN4 TMEM121B TTC22 WTIP

Column: BLOOD_BLD-2023-021426-mmc5.xlsx-DEGpatterns_genes-Group_12
Genes (155): A3GALT2 ABCA13 ACTBL2 ACVR1C ADAMTS10 ADAMTS9 AFDN AKT3 APC2 AQP3 ARL8A ARRDC5 AXL BCL2A1 BEX5 BSN CAMK1D CAMK2B CBY2 CCL2 CDKN1A CEACAM19 CEMIP2 CLIP3 CLIP4 CPEB2 CRIP2 CTTNBP2NL CXCL10 CXCL11 CXCL2 CXCL3 CXCL8 DDIT4 DENND4A DNAH10 DNAH5 DNAJB5 DNASE1L1 DSE DTX3 DUOX1 DUSP16 DUSP2 EBF4 EBI3 ELK4 ELN EPPK1 FAM124A FBXO32 FCHO2 FHAD1 FNIP2 GCM1 GFPT2 GLIS3 H2AC8 HELZ2 HES1 HFE HIC1 HLA-G IER3 IL32 IL3RA IL4I1 IRAK2 IRF7 IRS2 ITGA3 ITGAX ITK KCNH4 KCNJ14 KDM6B KDM7A KIFC3 KRT18 KSR2 LMO7 LY6H MAP1LC3A MAX MLF1 MMP9 MOBP MTURN MVP MYO10 NANOS3 NCKAP1 NDFIP2 NEFL NPAS3 ONECUT3 PDGFA PELI1 PELI2 PGAP1 PGLYRP2 PLAT PLEC PLXNA2 PMEPA1 POC1B-GALNT4 PPP1R13L PRDM1 QPCT RARA RBPMS RFX3 RHOH RNF145 S1PR5 SAMD4A SCUBE1 SEMA4B SEMA6A SEMA6B SERTAD1 SERTAD3 SETBP1 SGK1 SGSH SH2D2A SLC2A14 SLC9A5 SMAD3 SNX21 SOX1 SPON1 SPSB1 SPTBN5 STX1A TCF7 TCHH TCP11L2 TFPI2 TG TLNRD1 TMCC3 TNFSF11 TPGS1 TRAF1 TSHZ3 TSPAN18 USP42 USP6 VASH1 VIP WHRN ZFYVE26 ZNF316 ZSWIM6

Column: BLOOD_BLD-2023-021426-mmc5.xlsx-DEGpatterns_genes-Group_13
Genes (96): ABCG1 ACTA1 ACTC1 ADCY4 ADGRB1 ADGRV1 ADRA1B AMY2B BAIAP3 BEST1 BEX1 BTG2 CACNA1B CACNA1H CATSPERG CCDC177 CCDC80 CELSR1 CLEC14A COL1A1 CREB5 DHRS3 DNAI7 DOCK6 EEF1A2 EGR1 ELL ERMN FOSB GALR2 GBP6 H2AC18 H2AC19 H2BC12 H2BC21 H4C9 HHIPL1 HLA-F HMGA2 IER2 IER5L INHBA INSL3 ISM1 JAKMIP1 JUNB KCNC3 KIFC2 KL KLF2 KLF4 KLF5 LACTBL1 LDHD LMBR1L LRP1B MUC5B MYO15A NFIL3 NFKBIZ NR3C2 NR4A2 OTOF OTUD1 PBXIP1 PIM3 POU4F1 PPFIA4 PTCH2 PTGER4 RABGEF1 RELB RGPD8 RGS1 RIMKLB RING1 RPS6KA2 SCRT1 SERTAD2 SGIP1 SKI SLC9A3 SMAD7 SOD3 SPEG SPRY1 SRCIN1 SYT5 TAMALIN TANC2 TMEM238 TNFAIP3 UMODL1 WDR49 ZBTB10 ZNF521

Column: BLOOD_BLD-2023-021426-mmc5.xlsx-DEGpatterns_genes-Group_14
Genes (507): ABHD12 ABHD14B ACACB ACCS ACOX2 ACSF2 ACSM3 ACTMAP ADA2 ADAT2 ADD3 ADGRG3 AGFG1 AGO1 AHCTF1 AKAP7 ALDH6A1 ALDH7A1 ALMS1 AMDHD2 AMT ANKLE2 ANKMY2 ANKRD13D ANKRD16 ANKRD44 ANLN ANXA2R AOAH AP2A2 APBB1IP ARHGAP11B ARHGAP25 ARHGAP33 ARHGAP9 ARHGEF11 ARHGEF6 ARL4D ARSK ASXL1 ATF7 ATPSCKMT BAALC BICRAL BLCAP BRCA2 BTBD2 BTN3A2 C14orf93 C16orf54 C16orf95 C19orf38 C1D C2CD5 C5 CACNA2D4 CACNB4 CALML4 CAMK2D CBX7 CCDC102A CCDC121 CCDC15 CCDC7 CCNT1 CD244 CD2AP CD300LF CD38 CD48 CDK19 CDK2AP1 CDKN1C CEACAM21 CEACAM4 CENPF CEP104 CEP152 CEP70 CFAP119 CFAP68 CFP CHD6 CHKA CHMP4A CHRDL1 CHST13 CHTF18 CIT CKAP2L CLDND2 CLEC11A CLU CNOT6L COL4A5 COPS2 CORO6 CPAMD8 CREB3L2 CSKMT CTDSP2 CTDSPL2 CTNNBIP1 CTSH CTSS CYB5D2 CYP2J2 CYP7B1 DBF4B DDX19B DDX42 DEPDC1 DERL3 DET1 DHRS11 DHX58 DIPK1B DLGAP5 DNAAF11 DOCK11 DOCK2 DPEP2 DPY19L1 DPYD DPYSL2 DSTYK DUSP19 DUSP28 DZANK1 E2F2 ECHDC2 EIF2D EIF2S3B EMID1 ENKD1 EPHB6 ERGIC1 ERP27 EVC2 FAAH2 FAM111B FAM117B FAM221A FAM47E FAM53B FANCD2 FBLN1 FBXO11 FBXO43 FBXW9 FGD5 FLNB FLOT2 FLT3 FMO5 FOXM1 FOXN3 FYB1 GALC GANC GAPT GBP3 GDPGP1 GIMAP2 GNG2 GOLGA1 GOLM2 GPHN GPR141 GPR157 GPR174 GPSM2 GRIPAP1 GRK2 GSTM1 GSTZ1 GTPBP1 GUSB H1-5 H2AC11 H2AC14 H2AJ H3-3A H3C4 H4C5 HAAO HAUS3 HAUS4 HAUS5 HECTD2 HGF HMG20A HMGXB4 HMMR HNRNPA1L2 HNRNPL HROB HSD17B8 HSH2D HYI IFI27L1 IFIT1 IFIT3 IFT140 IGFBP6 IGFLR1 IGSF10 IL11RA ING5 IQCK IQGAP3 IQSEC1 IQSEC3 IRAK1BP1 KANK2 KANTR KAT6B KATNAL2 KCNK17 KDM2B KIF14 KIF18A KIF18B KIF20A KIF2C KIF4B KIFC1 KIT KLHL22 LDLRAD2 LEF1 LGALS9 LGALS9B LILRB2 LIN9 LOX LRRC25 LSP1 LYN LZTS2 MANBA MAP3K12 MAP3K4 MAP3K5 MAP3K6 MAP7 MAP7D2 MAPK14 MARCKS MARK2 MAST3 MBIP MBNL3 MBOAT2 MBTD1 MCM8 MED12 MED23 MED30 MEGF8 MEGF9 MESP1 METTL15 MGRN1 MICAL2 MICALL2 MIS18BP1 MLXIP MPHOSPH9 MPIG6B MT1F MT2A MXD3 MYLK MYO18A NAB1 NCALD NDC80 NEK2 NET1 NFIA NINJ1 NIPAL2 NMT2 NPIPA5 NREP NSMF NT5M NUBPL NUMA1 NUMBL NUP58 OAS1 OBSL1 ODAD2 ORMDL3 OSBPL6 P2RX7 P2RY14 PABPC1L PADI4 PAIP2B PAPSS2 PARD6A PARP2 PBX3 PCIF1 PCNT PDE5A PDIK1L PDK2 PDK3 PGGHG PHF10 PHF7 PHLPP1 PIK3CG PIM2 PITPNM1 PKD1 PLA2R1 PLCD1 PLD3 PLXND1 PNMT POLD4 POLL POMT1 POU2F1 PPM1B PPM1H PPP2R3B PRC1 PRKAA1 PRKCB PRKCZ PRKG2 PRR33 PSPC1 PSRC1 PTGR2 PTK2B PTPN22 RAB32 RAB3D RASGRP4 RBM33 RCOR1 RCSD1 REPS1 REV1 RHNO1 RHOBTB3 RIBC2 RIN3 RNF130 RNF138 RNF144B RNPEP ROGDI RUSF1 SAMD13 SAPCD2 SARM1 SATB1 SCAI SCML1 SCN9A SECISBP2 SEL1L3 SELENOO SENP7 SESTD1 SETD2 SH3BGR SH3PXD2A SIGLEC15 SLA SLA2 SLC16A14 SLC25A29 SLC25A35 SLC25A42 SLC25A45 SLC2A10 SLC2A11 SLC2A4RG SLC30A1 SLC36A1 SLC46A3 SLC49A4 SLC66A2 SLC66A3 SLITRK4 SMC4 SMIM1 SMIM24 SNAPC4 SNRNP48 SNRPA1 SPATA13 SPATS2 SPC24 SPDYA SPEF2 SPG11 SPNS3 SPPL3 ST18 ST3GAL5 STAT2 STK11 STK32B STK33 SUCO SULT1A1 SUN2 SYNE1 SYNJ1 TACC3 TAS2R30 TBC1D2 TBC1D31 TBCC TCAF1 TCEAL5 TCFL5 TCIRG1 TCOF1 TEDC1 TENT5A TERT TESMIN TET1 TFRC TGFBRAP1 THAP9 THRA TIFA TM7SF3 TMEM107 TMEM131 TMEM143 TMEM17 TMEM38A TMEM71 TMEM94 TMSB4Y TMT1A TMT1B TNFRSF21 TNFSF10 TNS1 TRANK1 TRAPPC2 TRIM45 TRIM68 TROAP TRPM4 TSLIG3C TSNARE1 UACA UBA7 UBE2E3 UBR5 UHRF2 USF3 USP49 VAV3 VCPKMT VNN2 WDFY2 WDR27 WDR31 WDR90 WNK3 XAF1 ZAP70 ZBED11 ZBTB33 ZBTB35 ZC3H7A ZCCHC2 ZCCHC8 ZDHHC24 ZFAND4 ZG16B ZMYM3 ZNF107 ZNF184 ZNF251 ZNF285 ZNF300 ZNF302 ZNF43 ZNF439 ZNF483 ZNF512B ZNF618 ZNF639 ZNF726 ZNF746 ZNF783 ZNF799 ZNF8 ZNF99 ZSCAN31

Column: BLOOD_BLD-2023-021426-mmc5.xlsx-DEGpatterns_genes-Group_2
Genes (252): A2M ABAT ABHD4 ABO ABTB3 ADGRG6 ADNP2 ADPRM AFAP1L2 AFF3 AFTPH AK9 AKT2 AMOTL2 AMPD2 ANKHD1 ANKRD36 ANKRD36B ANKRD36C ARHGAP4 ARHGEF2 ARID4A ARL5B ATF7IP2 ATP11B ATP9A ATXN7 AVPI1 BAZ2A BNIP1 BTN2A2 C1QTNF4 C9orf72 CABLES1 CALHM6 CAPN11 CAPS CCDC171 CCDC85C CCR10 CD4 CD72 CD83 CDADC1 CLN5 CNST COLQ COQ8B CPED1 CSNK1E CXCR4 DCAF16 DEDD2 DENND3 DENND6B DGKE DNAH1 DPY19L2 EP300 EPHX2 EPSTI1 ERV3-1 ETNK2 EVA1C FAM117A FAM124B FAM47E-STBD1 FAT4 FBLN5 FBXO33 FBXO42 FHIP2A FHIT FOSL2 FOXO3 FRMD4B FRS2 FRY FXYD6 FZR1 GAS7 GMEB2 GPC5 GPR75-ASB3 GPRASP3 GPRC5C GPRIN3 GRAMD1A GRAMD1B GTF2IRD2B H1-10 H1-3 H1-4 H2AC20 H2AC25 HDAC9 HELB HHAT HLA-DQB2 HLF HNRNPUL1 HOOK3 HOXA5 IFI44L IFIT2 IKZF5 IP6K2 IRAK3 IRF1 IRF2BP2 ITPRIP JAK2 JAM2 JMJD6 KAT7 KBTBD11 KDM2A KIAA1328 KLF12 KLF3 KLHDC2 LDB2 LDLRAD4 LETMD1 LIMCH1 LMTK2 LONRF1 LTBP3 LYSMD4 MAP3K8 MAP4K2 MATR3 MBD5 MBNL2 MCL1 MECOM MEGF6 MFAP4 MPP7 MTHFD2L MTMR6 MTRF1L MTSS2 MXI1 MYO15B MZB1 NAF1 NAMPT NBPF19 NBPF8 NBPF9 NDUFA7 NR1D2 OBSCN OSBPL10 OXR1 OXT PBLD PBX1 PDE1A PDE6G PDZD8 PHF20 PHF3 PHTF1 PIK3R1 PLCB4 PLEKHG4B PLK2 PMAIP1 PPARA PPDPF PPM1A PRDM16 PRDM2 PREX2 PRKD3 PSME4 PTPRS PYROXD2 PZP RAB33B RAB37 RASSF1 RASSF5 RBBP6 RBM38 REL REPS2 RGS3 RIC3 RIN2 RLF RNF125 RNF220 ROBO4 RPL21 RPS6KA6 SCML4 SDE2 SEMA4C SESN1 SETD7 SIAH2 SLC25A36 SLC9A8 SMARCA2 SMCHD1 SMIM3 SMURF2 SPOCK3 STAG3 STARD9 STK16 SYTL3 TARBP1 TCF7L2 THEMIS2 TK2 TMC6 TMEM263 TMEM8B TNFAIP2 TOB1 TOPORS TSPAN2 TSPOAP1 TSPYL4 TTLL3 U2AF1L4 ULK2 VSIR WDR26 WDR48 ZBTB16 ZBTB20 ZBTB8A ZMAT1 ZMYM2 ZMYM5 ZNF256 ZNF292 ZNF334 ZNF395 ZNF516 ZNF528 ZNF711 ZNF792 ZNF805 ZNF827 ZNRF3 ZSCAN12

Column: BLOOD_BLD-2023-021426-mmc5.xlsx-DEGpatterns_genes-Group_3
Genes (217): ADAM28 ADAM9 ADHFE1 AFF4 ANK3 APBB1 APOL3 ARAP2 AREG ARHGEF40 ARHGEF7 ARRDC2 ATF3 ATG14 ATOSA B3GNT5 BCL3 BRWD1 BSDC1 CA5B CALCOCO2 CASK CBLB CCDC28A CCNL1 CD55 CDKN2D CFAP70 CFAP96 CFI CHD1 CHMP1B CIRSR COQ10B CRIM1 CRTC2 CSF3R CSGALNACT2 CSRNP1 CTDP1 CTSF DCP1A DDIT3 DDX3Y DENND2B DENND6A DLGAP2 DLST DST EMCN EPC1 EPGN ERO1B ETV3 EVI2B FAM228B FAM3C FAM8A1 FBRS FGF18 FGFR1 FOXO1 FYN GAB2 GABARAPL1 GADD45A GATA3 GBP4 GBP7 GCC2 GKAP1 GOLGA8B GSTM2 GTF2IRD2 H2AC17 H2AC6 H3C1 H4C2 HDAC5 HERC1 HOXB3 ID2 IER5 IRGQ JMJD1C JMY JUND JUP KBTBD2 KDM4B KDM5B KDM6A KLF10 KLF7 KLHL24 KMT2E LDLR LEMD3 LRIG1 LRRC70 MAF MAFF MALT1 MAML2 MARF1 MCTP1 MEF2D METRNL MFSD6 MGAT4A MOB1B MTMR10 MXD1 MXD4 MYLIP N4BP2L1 NCOA7 NECAB1 NECAP1 NECTIN2 NFKBID NLRP1 NR1H2 NR4A1 NR4A3 ODAD4 OGA OSER1 PABIR3 PDE1C PDE4B PDE4D PER1 PHC3 PIK3IP1 PLAAT4 PLB1 PNPLA7 PNRC1 PPARD PPP1R16B PPP1R2 PRKCH PRR29 PTAR1 PTBP2 RASGEF1B RB1CC1 RBM11 RBM4 RBMS2 RELT RERE RGPD2 RGPD5 RGS2 RHOB RICTOR RIPK2 RLIM RNF10 RNF11 RNF19A RUNX2 RYBP SAMD4B SDK2 SECISBP2L SH3D19 SHISA2 SHROOM4 SLC25A27 SLC37A3 SLC8A3 SMURF1 SNX16 SNX9 SORBS1 SPOPL SPSB3 SSTR2 ST3GAL1 STARD10 STK17B TAPT1 TBC1D12 TBC1D16 TCF4 TET2 TLE4 TNIP1 TNKS TP53INP1 TRIM38 TSPYL2 UBALD2 UBE2H ULK1 UTY VAMP2 VPS37B WASL WHAMM XRN1 YPEL3 YTHDC1 ZBTB21 ZC3H11B ZDBF2 ZER1 ZFC3H1 ZFP36 ZNF34 ZNF44 ZNF554 ZNF816-ZNF321P ZNF821

Column: BLOOD_BLD-2023-021426-mmc5.xlsx-DEGpatterns_genes-Group_4
Genes (114): ACE ACTA2 ACTRT3 ACVR1 ADCY6 AKAP12 AKAP17A ALOX5 ANKDD1A APBB2 ARID5B B3GNT7 BATF3 CASP5 CAVIN1 CC2D1B CDC42EP3 CH25H CHAC1 CHPF2 CILK1 CMIP CREM CSNK1G1 CTNS CYP1B1 CYSTM1 CYTH3 DCUN1D3 DNAH17 DUSP6 ELK3 ELOVL7 F5 FERMT2 GDI1 GNG12 GRAMD2B GRIK1 HDX HSPA2 IFIT5 IL15RA IL1R1 IL1RAP ITPKC KIAA1191 LIMS3 LIN37 LPAR6 LRP6 MALL MAP1S MCC MOB3C MYL12BP2 MYO1E NBEA NEB NECTIN3 NHERF2 NHSL1 NIBAN2 PDLIM4 PLVAP PMP22 PPP1R2B PRDM8 PRKCE RAB12 RAB3B RAB5C RASAL3 RGL2 RHBDF2 RPS6KC1 RRAS SAV1 SBNO2 SGCB SGMS2 SHOC1 SLC13A4 SLC39A13 SLC7A11 SMAD4 SNX18 SOCS3 SPHK1 SSH1 STX2 SYNE3 TAFA2 TCAF2 TGFB1 THBS1 TIPARP TM6SF1 TMEM200A TMEM51 TNFRSF12A TRO TRPS1 TTC39A TVP23B UBTD1 UPP1 VCAN YJEFN3 ZBTB7A ZDHHC21 ZHX2 ZNF155 ZNF773

Column: BLOOD_BLD-2023-021426-mmc5.xlsx-DEGpatterns_genes-Group_5
Genes (119): ADCK5 AKAP1 ALDOC ANKS6 ATP6V0A1 AVEN BAHCC1 BCAS4 BMERB1 C20orf203 CABLES2 CBX4 CCDC91 CCSER1 CDH2 CELSR3 CGREF1 CHCHD10 CNNM4 CPA3 CPNE7 CTIF DLG3 DNAH14 DXO DZIP1 EFNA3 EME2 FAXDC2 FKBP10 GABBR1 GARNL3 GATM GCSH GFI1 GLB1L GLI4 GLRB GMIP GP1BA GPR135 GPR155 GRIK5 HIC2 HLA-DOA HS3ST3B1 HSF5 IGF1R IL18BP INO80E INPPL1 INSR ISOC2 KCNK6 KPTN LCAT LDOC1 LEPR LHX6 LMCD1 LPP MAN1C1 METTL25 MIPOL1 MYL9 MYORG NAAA NKX2-3 NPM3 P2RX1 PAM PAQR7 PARP3 PCED1A PEX7 PODXL2 POLR3E PRSS2 PSD PSEN2 PTCH1 PTDSS2 PTPRF PXYLP1 RAC3 RNF215 RPS6KL1 RSAD1 SAMD1 SCRIB SFXN3 SLC27A1 SLC29A2 SLC35D4 SMO SUPT3H TLR3 TMEM121 TMEM45A TNFSF8 TNK1 TNRC18 TOP6BL TPCN1 TRIM46 TTC24 TTC38 TYSND1 UBE2D4 VILL VPS13A WDR17 WDTC1 ZCWPW2 ZNF239 ZNF32 ZNF333 ZNF503 ZNF77

Column: BLOOD_BLD-2023-021426-mmc6.xlsx-Maximally_variable_genes_time-0h
Genes (656): ABHD12 ABRAXAS2 ACAP2 ACTR2 ACTR8 ACYP1 ADAR ADHFE1 AFDN ALDH1B1 ALKBH3 ANAPC1 ANAPC15 ANAPC16 ANKLE2 ANKMY2 ANKRD40 ANKRD50 ANP32A AP4B1 AP5M1 APIP APOOL APPL1 AREG ARF3 ARF5 ARLN ARPC3 ASB9 ATOX1 ATP5F1C ATP5MC2 ATP5PB ATP5PD ATP6AP2 ATP6V1G1 ATPSCKMT ATRAID BAG4 BANF1 BAZ2B BBIP1 BBS7 BCAT2 BCL2L1 BLOC1S1 BLZF1 BOD1 BOLA3 BRD7 BRK1 BTF3L4 BTN2A1 C16orf54 C18orf54 C1D C1GALT1C1 C1orf74 C5orf15 C9orf72 CALM1 CAMKK2 CAMLG CARHSP1 CASP9 CCDC28B CCDC6 CCDC88C CCNT2 CD151 CDC42 CDK13 CDK2 CDS2 CEBPZOS CENPH CENPT CENPW CEP290 CEP41 CEP85 CERKL CFAP298 CFAP97 CHAF1A CHCHD1 CHCHD2 CHCHD5 CHFR CHMP2B CHMP5 CHPF2 CHRM3 CIAO2A CIAO2B CISD1 CISD2 CKS1B CLEC14A CLEC2B CLTA CNPY2 CNTRL COA6 COA8 COIL COLGALT1 COMMD3 COX14 COX17 COX6A1 COX6B1 COX7A2L COX8A CPSF7 CSKMT CSNK2B CTBP2 CWC15 CWC27 CYB5A CYB5B DAAM1 DCAF17 DCAF6 DCAF7 DCPH1 DCTPP1 DDX10 DDX17 DDX18 DESI2 DHTKD1 DIABLO DMAC1 DMAC2 DMAC2L DNAJB4 DNAJC10 DNAJC11 DNAJC17 DNAJC19 DNAJC9 DNMBP DOCK2 DPY30 DTNBP1 DTWD1 DYNC1I2 DYNLL1 DYRK4 EEF1E1 EID1 EIF1 EIF1AX EIF2AK2 EIF2S2 EIF3G EIF3K EIF3L EIF4E EIF4H ELP1 EMC6 EMG1 ENO1 EP300 ESF1 ETFA EXOC2 EXOSC9 EZH1 F2RL1 FAAP20 FAM174B FAM241A FARS2 FASTKD1 FBL FBXO4 FBXO7 FDFT1 FER FH FMNL3 FOS FOXO3 FTSJ3 FUCA1 FUT8 FXN G6PC3 GABARAPL2 GAR1 GATM GBA1 GBE1 GCHFR GEMIN7 GET1 GLT8D1 GNB2 GOLIM4 GOLM1 GOLM2 GON7 GOSR2 GPATCH2L GPR180 GSPT1 GSTM3 GTF2H5 GYS1 H1-0 H1-2 HDGFL3 HEATR1 HEATR5B HEBP2 HIKESHI HLA-F HLTF HMGN3 HNRNPF HNRNPR HOXA5 HOXB2 HPDL HPF1 HSD17B12 HSPA14 HSPA5 IDH1 IDH3A IFI27L2 IGF1R IGF2BP2 IKBIP IMP3 IMPDH1 INKA1 IPO7 IPO8 ISCA2 ISY1 JMY KATNBL1 KDM2B KHDC4 KIAA0753 KIAA1586 KMT2A KRT18 KRTCAP2 KXD1 LACTB2 LCLAT1 LGALS9 LIMA1 LMF1 LRCH1 LSM1 LTA4H LYPLA1 LYRM2 MACROH2A2 MAFF MAGED1 MAGOHB MANF MAP1A MAP2K2 MAPK14 MAPKAPK3 MBIP MCUR1 ME3 MEA1 MED4 METTL21A METTL2A MFF MICOS13 MINDY3 MIS18BP1 MOB4 MPHOSPH6 MPHOSPH8 MPLKIP MRPL12 MRPL17 MRPL24 MRPL34 MRPL36 MRPL42 MRPL46 MRPL50 MRPL51 MRPL55 MRPL57 MRPL58 MRPS17 MRPS18A MRPS28 MRPS30 MRPS34 MRPS6 MRTO4 MSL2 MSRA MT-ND4 MT2A MTF2 MTFMT MTG1 MTLN MTRF1 MTX1 MYB MYL12B NAA10 NAB1 NCOA6 NDUFA13 NDUFA2 NDUFA5 NDUFA9 NDUFAF8 NDUFB4 NDUFC2 NDUFS2 NDUFV2 NECAB1 NELFE NEU3 NGRN NICOL1 NIPA2 NME1-NME2 NMRAL1 NMT1 NOG NOSIP NPAT NPEPPS NR1H2 NR2C2AP NR4A1 NRDE2 NRSN2 NSA2 NSFL1C NSUN6 NTPCR NUBP1 NUFIP1 NVL OAZ1 OGFOD1 ORMDL2 OSBP OSBPL2 OSTC OXR1 P2RY8 P3H1 PABIR1 PABPC1 PABPN1 PAICS PAPSS1 PARN PARP4 PATZ1 PCMT1 PDAP1 PDCL3 PDE6B PDLIM1 PDLIM4 PDZD8 PGAM1 PHF10 PIGBOS1 PIK3AP1 PIKFYVE PIN1 PIN4 PIP4K2B POC1A POC5 POLR1D POLR1H POLR2D POLR2K PON2 POU2F2 PPA1 PPHLN1 PPIE PPIH PPM1A PPP1CB PPP4C PPP6C PPP6R2 PRDX2 PRELID2 PRELID3B PREPL PREX1 PRIMPOL PRKCB PRKCE PRMT3 PRPF4 PRR13 PRRC2C PSENEN PSMA2 PSMA6 PSMB1 PSMC6 PSMD12 PSMD4 PSMD9 PSME2 PSMG3 PTPMT1 PTPN1 PYCARD PYCR1 PYCR2 R3HDM1 RAB11B RAB13 RAB32 RAB5IF RABEP2 RABIF RAD17 RAD23B RALB RANBP9 RAP1B RASA1 RASSF3 RBBP5 RBIS RBM45 RBM8A RBMX2 RECQL REST REXO2 RHEB RHNO1 RHOA RIOK1 RNASEH1 RNASEH2C RNPEP RO60 RP2 RPA3 RPL17 RPL19 RPL26L1 RPL6 RPL7A RPP40 RPS5 RPS9 RRBP1 RRP15 RTN3 RUNX3 RWDD1 RWDD4 SAAL1 SAT1 SATB1 SAYSD1 SCOC SDAD1 SDF4 SDHAF2 SDHC SDHD SDR39U1 SEC11A SEC22B SEC22C SEC61G SEC62 SELENOK SELENOT SEMA4D SEPHS1 SERINC3 SETDB2 SHLD2 SKIC3 SLAIN2 SLC25A17 SLC35A1 SLC39A4 SLF2 SMAP1 SMC2 SMG1 SMIM26 SMIM30 SNAP23 SNRNP25 SNRNP27 SNRNP70 SNRPF SNUPN SNX2 SP110 SPCS2 SPG21 SPI1 SPIN4 SRFBP1 SRP19 SRP72 SRPK1 SS18L2 SSBP3 SSR3 STARD7 STEEP1 STN1 STRN3 STUB1 STX18 STX7 STX8 STXBP3 SUB1 SUMO1 SUMO3 SURF1 SVBP SYNJ2BP SZRD1 TAF13 TAF15 TANC2 TARBP2 TBCA TBK1 TCEAL8 TCHP TDG TEFM TERF2 TET3 TEX10 TFPT THAP1 THAP5 THOC7 THUMPD2 THYN1 TIMM10 TIMM10B TIMM8A TIMM8B TLCD3A TLCD5 TMBIM4 TMED7 TMEM14A TMEM183A TMEM205 TMEM256 TMEM260 TMX3 TNFRSF10A TOMM5 TPR TRAF7 TRAP1 TRAPPC1 TRAPPC2B TRAPPC2L TRIP4 TSC22D3 TSPO TTC33 TTC39B TTF2 TUSC2 TUT7 TWSG1 TXN2 TXNDC17 UBA6 UBE2F UBE2G2 UBE2T UBL7 UBQLN1 UBTF UCHL3 UCK1 UNK USP12 USP15 USP20 UTP11 UTP3 UTP6 UXT VKORC1 VMA21 VPS33A VPS4A VPS50 VTA1 WASHC5 WBP11 WDR27 WDR45B WDR5 WDR55 WDR83OS WSB2 XPA XPNPEP3 YDJC YWHAG ZC3H18 ZC3H4 ZCCHC17 ZDHHC6 ZFYVE19 ZMPSTE24 ZNF280B ZNF286A ZNF511 ZNF623 ZNF638 ZNF706 ZNF75A ZNF814 ZNG1A ZNG1B ZNG1E ZNHIT2 ZRANB3 ZWINT

Column: BLOOD_BLD-2023-021426-mmc6.xlsx-Maximally_variable_genes_time-6h
Genes (445): ABRACL ACOT2 ACTR1A ACYP2 ADD1 AHR AIRIM AKAP12 ALDH1A1 ALG5 ANAPC10 ANXA1 ANXA2 APC APOO ARF4 ARHGAP26 ARID5A ARL13B ARL2 ARL5B ARL6IP5 ASGR1 ATAD2B ATAD5 ATG101 ATG2B ATP8A1 AVP B4GALT1 BABAM1 BBLN BCL10 BDH2 BEX1 BIRC3 BLVRB BNIP1 BOLA1 BOP1 BTBD9 C12orf75 C1orf52 C22orf39 C2orf68 C4orf46 C6orf120 CA5B CALCRL CALN1 CAP1 CARS1 CASP8 CBX1 CBX3 CCDC167 CCDC43 CCNDBP1 CCNI CD69 CDC27 CDK2AP1 CDK7 CDKN1A CDKN2D CEP44 CEP83 CHAC2 CHCHD6 CHD9 CHMP2A CHUK CINP CMC1 COG8 COMMD8 COPB2 COPRS COPS2 CPAP CRIP2 CRKL CST3 CTNNA1 CTSC CWC22 CXCL8 CYP1A1 CYP1B1 CYTIP DBF4 DCPS DCTD DCXR DDA1 DDRGK1 DDX3Y DDX49 DDX5 DDX55 DHX40 DNAJB11 DNAJC3 DNPH1 DPF2 DPM3 DUSP6 DYRK1A EEF1AKMT1 EEF1AKMT2 EEF2K EFNA1 EHBP1 EIF1B EIF2B5 EIF3F ELOC ELOVL6 ELP3 ENG ENSA EPPK1 ERI1 ERO1B ETFB ETHE1 FANCB FBXL5 FCER1G FKBP11 FLOT1 FLT1 FOSL1 FSAF1 FXYD5 GAMT GDAP1 GDI2 GIMAP6 GINS1 GLMP GLS GMPS GNPAT GOLGA7 GPALPP1 GPATCH4 GPATCH8 HAPSTR1 HCCS HDAC1 HDDC3 HINT2 HM13 HMGA1 HMGN5 HNRNPH1 HSDL1 HSF2 HSP90AB1 HSPH1 ICAM2 ID3 IFI27L1 IFI44 IFT25 IFT88 IL10RB IL2RA IL33R IL4I1 INIP INO80 INSIG1 INTS14 INTS6L ISOC2 ITGA2 ITPRIPL1 JADE1 JUNB JUND KBTBD2 KCNAB2 KCTD10 KDM6B KGD4 KIDINS220 KLHL23 KLRG1 LAGE3 LAMTOR1 LAS1L LCMT2 LDB1 LEO1 LIN7C LMNA LPXN LRATD2 LRBA LRP8 LRRC42 LRRCC1 LSM8 LSR LTAP1 LUZP1 LYL1 LYRM7 MACF1 MAGEH1 MCEE MDC1 ME1 MED31 MEI1 MGST3 MICOS10 MKKS MMADHC MNAT1 MPDZ MPHOSPH10 MPV17 MPZL3 MRPL2 MRPS10 MRPS11 MRPS21 MRPS23 MRPS31 MTF1 MTX3 MUTYH MYLIP NAA16 NAMPT NBAS NDUFA11 NDUFAF2 NDUFB1 NFKB1 NFKBIA NFU1 NOPCHAP1 NOTCH2 NPRL3 NQO2 NRBF2 NSUN3 OPA3 OTUB1 OTUD4 PABPC4 PAFAH1B3 PCBD1 PDLIM7 PDZD11 PEAK1 PELO PFDN4 PHACTR2 PHF7 PHLPP2 PIGM PIGP PIGV PITPNA PLAU PLOD3 PLSCR1 PMAIP1 PMS1 PNP POLR2G POLR2H POP7 PPID PPM1D PPP1R21 PPP3CA PRADC1 PRDX4 PRPS1 PRSS23 PSAT1 PSMB10 PTBP2 PTGS2 PTRHD1 PXMP2 PYM1 QSOX1 R3HDM2 RAB11A RAB5A RABGGTA RAE1 RALA RBM18 RBM4B RELB RETREG2 RGS10 RGS19 RINT1 RLIM RNF167 RNF34 RRP8 RSRC1 RTTN S100A10 SCP2 SDHAF1 SDHAF3 SEC22A SELENOI SEPSECS SERPINB9 SFI1 SGF29 SIRT5 SLC12A2 SLC29A3 SLC2A1 SLC2A3 SLC37A3 SLC38A2 SLC39A11 SLC39A9 SLC3A2 SLC41A1 SLC43A1 SLC48A1 SLC7A1 SLC9B2 SMCO4 SMS SNRNP35 SNX14 SNX4 SOD2 SOX4 SPAG5 SPOP SPP1 SRPRB SSR2 SSR4 ST8SIA4 STAT3 STRADB STRBP STX4 SURF4 SYS1 TAF11 TAFA2 TALDO1 TBL1XR1 TBL3 TCP11L1 TCTN3 TECR TESMIN TET2 TFCP2 THAP7 THBS1 TIAL1 TM9SF2 TMA16 TMED9 TMEM141 TMEM14B TMEM14C TMEM18 TMEM184C TMEM209 TMEM230 TMEM41B TMEM53 TMTC4 TNFAIP8 TNFRSF1A TNFRSF25 TNFRSF9 TOMM40 TOR1AIP2 TOX TRIM44 TRIP11 TRMT5 TSC22D1 TSPAN2 TSPYL5 TSR2 TTC27 TTN TUBB4B TUBD1 TXNDC9 TXNIP TYW1 UBC UBE2R2 UBE2V1 UMPS UPF3A UQCC5 USP1 USP14 USP53 VBP1 VCAN VCPIP1 VMA12 VPS26A VPS53 VWA5A WDCP WDR74 WNK1 XBP1 XTBD1 XYLT1 YAE1 YEATS2 ZBTB26 ZCCHC2 ZFP36L1 ZFP91 ZNF136 ZNF165 ZNF202 ZNF234 ZNF24 ZNF264 ZNF451 ZNF512 ZNF567 ZNF614 ZNF670

Column: BLOOD_BLD-2023-021426-mmc6.xlsx-Maximally_variable_genes_time-24h
Genes (500): AAMDC AAR2 AARS1 ABHD10 ABRAXAS1 ACAA2 ACO1 ACSS2 ACTN4 ADORA2B ADSS2 AFF1 AFMID AGPAT4 AGTPBP1 AKT3 ALDOC ALKBH7 ALOX5 ANKIB1 ANKRA2 ANKRD17 ANKRD36C ANKRD49 AP1M1 AP3S1 APBB1IP APH1A ARF6 ARFGAP3 ARHGAP1 ARHGAP31 ARK2N ARL3 ARL5A ARL8B ARMCX6 ARPC5L ARSB ASH2L ASNS ATF3 ATP5F1A ATP5F1B ATP5MG ATP6AP1 ATP6V1B2 ATP9A ATXN10 B4GALT4 BAD BBS2 BCR BIN2 BLOC1S3 BORCS7 BTF3 C12orf43 C12orf57 C15orf40 C1orf216 C21orf58 C6orf136 C9orf43 CAPRIN1 CARD19 CASP1 CASP6 CBY1 CCNC CCT3 CD109 CD83 CDC23 CDKAL1 CEMIP2 CENPE CENPK CEP15 CEP57L1 CEP78 CEP95 CERS4 CFAP36 CFL1 CHD3 CIRBP CLCC1 CLINT1 CLP1 CMSS1 CMTM6 CNOT7 COG3 COMMD10 COMT COPB1 COX7A2 COX7C CPD CRTAP CSTF3 CSTPP1 CXXC1 CYTH1 DAGLB DAP3 DAXX DDB2 DDX39A DEDD DGKD DHX30 DIPK1B DLST DNM2 DNMT3A DSE DSTN DUS2 DXO ECSIT EHMT1 EIF1AD EIF2AK4 EIF2B2 EIF2B4 EIF2S3B EIF5B ELOB EMC7 EMP1 EMP3 EOLA2 ERH ERICH1 ERVK3-1 ETFRF1 ETV6 EXOC6 FAM171B FAU FBXO28 FBXW7 FCF1 FCHSD2 FDX1 FES FKBP8 FMC1-LUC7L2 FNIP1 FNIP2 FOCAD FRG1 FSCN1 GABBR1 GADD45B GANC GET3 GID8 GLUL GNL1 GOLGA5 GPANK1 GPN2 GPX7 GRB10 GRHPR H2AJ H2AX HAVCR2 HCK HDAC7 HECA HERPUD1 HIGD2A HMGCR HNRNPUL1 HS2ST1 HSP90AA1 HSPA1A HTRA3 IFI6 IFT43 IFT52 IGHMBP2 ILRUN IMMP1L ING5 INSIG2 IP6K1 IPO9 IQGAP1 KANSL2 KCMF1 KCNN4 KDM5A KEAP1 KIF3A KLF10 KLHL12 KNOP1 KRAS KTN1 LAMTOR3 LAMTOR5 LCP1 LDLRAD4 LETM1 LIMD2 LTBP3 LUC7L3 LYPLA2 LZTS2 MAP1LC3B2 MAP2K4 MAP3K13 MAPK1IP1L MATK MCMBP MEAF6 MED27 MEF2C METTL23 METTL9 MKRN1 MLH1 MMUT MOGS MORF4L1 MPI MRPL22 MSANTD4 MSH3 MSL3 MTMR6 MVD MYL6B MYO1C NAA60 NACA NACA2 NADSYN1 NAGK NAP1L4 NBN NDRG2 NDRG3 NDUFA8 NDUFB2 NDUFS7 NDUFV3 NECAP2 NEMP2 NHLRC2 NR2F6 NTAQ1 NUCLEOLIN NUP42 NUP88 NXT1 OARD1 OBSL1 OCIAD1 ODC1 OGDH OLA1 ORAI2 OXNAD1 P2RX1 PABPC3 PAFAH1B2 PAIP2 PARP6 PATJ PBXIP1 PCYOX1 PCYOX1L PDCD4 PDGFC PFDN1 PFKFB3 PGAP2 PGK1 PGLS PGM1 PHAX PLP2 PM20D2 PMF1 PNO1 POLE2 PPP1CC PPP1R16B PPP1R7 PRKCSH PRPF8 PRPS2 PRSS2 PSEN2 PSMA1 PSMG2 PTBP1 PUS10 PYGO2 RAB31 RAB6A RABAC1 RABEP1 RAD54L2 RAMP1 RANBP17 RASA3 RB1 RBM17 RBM22 RBM39 RBMS1 RCBTB1 RFC5 RHBDD1 RIDA RNF168 RNF181 RNF220 RNF5 RNF7 RNF8 RNFT1 RNLS ROCK1 RPL14 RPL18 RPL23 RPL24 RPL26 RPL27 RPL29 RPL31 RPL32 RPL35 RPL35A RPL39L RPL8 RPP38 RPS13 RPS14 RPS15A RPS18 RPS21 RPS23 RPS27A RPS6 RPS8 RSPRY1 RUVBL2 SACM1L SAFB2 SAMSN1 SAMTOR SC5D SEC23IP SEC31A SEC63 SERBP1 SERPINI1 SH3GLB1 SHKBP1 SHMT2 SLC23A2 SLC31A1 SLC35F5 SLC35H1 SLC36A4 SLC38A10 SLC43A3 SLC66A3 SLC71A2 SMARCA5 SMDT1 SMIM29 SMNDC1 SMYD2 SNRPG SNRPN SNX17 SP140L SPRED2 SPTLC1 SRA1 SREK1IP1 SRRT SRSF4 SRSF5 SSH2 SSR1 ST13 ST8SIA6 STAU2 STK10 STK33 STRAP STX3 STXBP2 SUMO2 SUN1 SVIL TAF1 TAMM41 TASOR TBC1D15 TBCD TBXAS1 TCEA1 TCP11L2 THUMPD3 TIMM44 TMEM128 TMEM154 TMEM259 TMEM263 TMIGD2 TMOD3 TNIP1 TNRC6A TOGARAM1 TOP1 TP53I3 TPM3 TPRKB TRAM1 TRIM38 TRIM59 TRIP10 TRMU TRO TRPS1 TRUB2 TSLIG1 TSPYL1 TST TSTD2 TTC38 TTC9C TXN TXNL1 TXNRD1 U2AF1L4 UBA1 UBA5 UBE2E3 UBE2K UBE2Z UBE3A UHRF1 ULK4 UNC13D UPF2 UQCR11 UQCRC1 UQCRHL URM1 USP10 USP24 USP36 USP47 USP9X UTP18 VASP VCL VMP1 VPS35 VPS37B VRK3 WDR20 WDR59 WDR7 WEE1 WIPF1 WIPI2 WRNIP1 YBX3 YIF1A YJU2B YPEL3 YWHAE ZDHHC2 ZFHX3 ZNF18 ZNF2 ZNF236 ZNF274 ZNF317 ZNF33A ZNF33B ZNF468 ZNF671 ZNF738 ZNF789 ZRANB2

Column: BLOOD_BLD-2023-021426-mmc6.xlsx-Maximally_variable_genes_time-72h
Genes (726): ABCB1 ABCC1 ABCC4 ABHD2 ABHD4 ABI2 ACADM ACBD5 ACP2 ACSF2 ACSF3 ACSM3 ACSS1 ADA ADAM15 ADAM28 ADGRG6 ADGRG7 ADSL AGO4 AKAP17A AKR1C3 ALDH3A2 ALG2 AMPD2 AMT ANKRD13C ANKRD28 ANKRD44 ANO10 ANPEP AP3D1 APOL4 APPL2 APTX AQP3 ARAF AREL1 ARFGAP1 ARGLU1 ARHGAP22 ARHGAP45 ARHGEF17 ARHGEF3 ARID5B ARL6IP1 ARMCX2 ARRDC4 ASB13 ATG16L2 ATP5F1E ATP5MF ATP6V0B AURKA B2M BAALC BCAT1 BET1 BFAR BHLHE40 BIRC5 BLCAP BMP1 BOD1L1 BPGM BRAT1 BRCA1 BRF1 BST2 BTG1 BTG2 BTN2A2 C1QTNF4 C9orf85 CALCOCO1 CALCOCO2 CALHM6 CALM2 CALR CAPN7 CAPZA1 CAST CBX2 CBX5 CCAR2 CCDC171 CCM2 CCNB1 CCNB2 CCNL1 CD164 CD200 CD300LF CD34 CD52 CD53 CD74 CD84 CD9 CDC45 CDC50A CDK1 CDK6 CDKN3 CFLAR CH25H CHAF1B CHCHD3 CHMP7 CHST12 CIITA CKS2 CLEC2D CLEC7A CNOT1 COG4 CORO1A COX7B CPA3 CPPED1 CREG1 CRHBP CRIM1 CRY1 CTNNAL1 CTNNB1 CTNNBL1 CTNS CTPS1 CTSO CYC1 CYTH4 CYTL1 DCAKD DDHD1 DDHD2 DDX21 DEDD2 DEF8 DEPP1 DGLUCY DHCR24 DHRS7B DIAPH1 DKC1 DLGAP5 DLK1 DMTF1 DNAJA1 DNAJC6 DOCK10 DOCK8 DPPA4 DTYMK DUSP1 DUSP3 DUT DYNLT1 EDC4 EEF1A1 EFHC1 EGFL7 EHMT2 EIF1AY EIF2S3 EIF3B EIF4EBP1 EIF4G1 EIF4G2 EIF5A ELMO1 ELMO2 ENO2 EP400 EPB41L3 EPDR1 EPRS1 EPS8 EPSTI1 ERAP1 ERAP2 ERG ERGIC1 ERLIN2 ETS2 EXOC1 F2R FAM111A FAM120AOS FAM234A FAM50A FAM53C FANCG FARSA FASN FBXO3 FBXO5 FBXW5 FCGRT FEM1C FEN1 FGFR1 FKBP5 FLNA FLT3 FNDC3B FOXO1 FOXP1 FTH1 FTL FXR1 FYN GALNT1 GANAB GAPDH GATA2 GBP2 GBP3 GBP5 GFOD2 GIMAP2 GIMAP4 GIMAP7 GLIPR1 GMEB1 GNA15 GNAI1 GNB4 GNG11 GNL3 GOLGA8A GOT1 GPR132 GRINA GRN GSDMD GSN GSTK1 GSTO2 GTF3C3 GTPBP4 GUCY1A1 GUSB GYPC H2AZ1 H2BC21 H4C3 HACD3 HADH HAUS5 HBP1 HDHD5 HELLS HEMK1 HERC2 HFE HIP1 HK2 HLA-A HLA-C HLA-DOA HLA-DPA1 HLA-DPB1 HLA-DQA1 HLA-DQB1 HLA-DQB2 HLA-DRA HLA-DRB1 HLA-DRB5 HLA-E HMGB2 HMGN2 HNRNPA1 HNRNPA1L3 HNRNPK HNRNPLL HNRNPM HOPX HPGD HPGDS HSPA8 HSPB1 HSPBAP1 HSPE1 ICMT ID1 ID2 IDH2 IFI16 IFITM2 IFITM3 IGF2BP1 IGLL1 IGSF8 IL16 IL1B IL27RA IL2RG IL3RA INPP4B INTS5 ISG20 ISYNA1 ITGA2B ITGA5 ITGB2 IVNS1ABP JAML JUP KIAA0586 KIF21B KIT KLF12 KLHDC8B KLHL21 KMT2E KPNA2 L3MBTL2 LAIR1 LAMB2 LAT2 LEPROT LGALS1 LIMD1 LONP1 LONRF1 LPAR6 LRRC14 LSM3 LSP1 LYRM1 LYST LYZ MAF MAGED2 MAN2A2 MAN2B1 MAN2B2 MAN2C1 MANSC1 MAP3K20 MAP4K2 MAPK8IP3 MARCKS MBD4 MBOAT2 MBTPS1 MCM2 MCM3 MCM3AP MCM4 MCM5 MCM6 MCM7 MECOM MED16 MED24 MEIS1 MERTK MEST MFAP4 MIF MIIP MKI67 MKNK2 MLC1 MLLT3 MLXIP MMRN1 MPIG6B MPO MPZL2 MSH6 MT-ATP8 MT-ND2 MT-ND3 MT-ND4L MT-ND6 MTA2 MTMR2 MTURN MVP MYC MYCT1 MYH10 MYL6 MYO18A MYO1G MYO9A NAA25 NAA40 NAT9 NCBP1 NCF4 NDC80 NDUFA6 NDUFAB1 NDUFS5 NF1 NFATC2 NFIB NFKBIZ NFYC NKAIN2 NKG7 NLRP1 NLRP2 NME1 NME3 NME4 NOLC1 NOP56 NPLOC4 NPM1 NPR3 NQO1 NRIP1 NRIP3 NT5C3B NUCKS1 NUDC NUDT11 NUSAP1 OAS2 OCIAD2 OPTN PAK1IP1 PALS1 PAN2 PARK7 PARP2 PCDH9 PCED1A PCGF3 PCK2 PCNA PCNX1 PDK3 PDXDC1 PECAM1 PFKP PFN1 PGAP4 PGS1 PICALM PIGO PIGQ PIK3IP1 PIM1 PIM2 PIM3 PIP5K1A PKNOX1 PLAC8 PLAUR PLEC PLEKHA3 PLEKHJ1 PLK1 PLXNC1 PLXND1 PNMA1 PNPLA6 PNPLA8 POLA2 POLE POLR2L PPIA PPIB PPIF PPOX PPP4R1 PRDX1 PRKCH PROM1 PRR3 PRSS21 PSEN1 PSIP1 PSKH1 PSMB3 PSMB6 PSMD1 PSMD11 PSMD5 PSMD7 PSME4 PTK7 PTMA PTPN12 PTPRC PTPRE PTTG1 PURA PVR QTMAN QTRT1 RAB27B RAB37 RAN RANBP1 RANBP2 RASAL3 RBMXL1 RCN2 RCSD1 RDH11 REXO4 RFX3 RIF1 RIT1 RNASEH2A RNF144A RNF40 ROMO1 RPL10 RPL10A RPL11 RPL12 RPL13A RPL15 RPL18A RPL27A RPL3 RPL30 RPL34 RPL36 RPL37 RPL37A RPL38 RPL39 RPL9 RPLP0 RPLP1 RPLP2 RPS10 RPS12 RPS15 RPS17 RPS2 RPS20 RPS24 RPS27 RPS28 RPS29 RPS3A RPS4X RPS4Y1 RPS6KA1 RPS7 RPSA RRM1 RRM2 RRP12 RSU1 S100A4 SASH3 SCAPER SEC61A1 SELL SELPLG SEMA4A SENP2 SERF2 SERPING1 SERTAD3 SET SETBP1 SETD5 SF3A3 SF3B5 SGSM3 SIRT2 SIVA1 SKAP1 SKP1 SLBP SLC1A4 SLC22A4 SLC25A20 SLC26A2 SLC2A5 SLC30A9 SLC37A1 SLC39A13 SLC40A1 SLC41A3 SLC44A2 SLC5A6 SLC75A1 SLIRP SMIM3 SNRPB SNRPD1 SNU13 SOCS2 SOCS3 SORL1 SPINK2 SPNS3 SPRYD4 SQLE SRGN SRPRA SSBP2 SSH1 ST3GAL6 ST6GAL1 STAB1 STARD9 STAT5B STAT6 STEAP3 STING1 STIP1 STK40 STX11 STXBP5 SUMF2 SUPT3H SURF6 SUSD1 SYNE1 SYNGR1 SYPL1 SYTL1 TAB2 TAF4B TAL1 TARS1 TBC1D1 TCF12 TELO2 TFRC TGIF1 THEMIS2 TIMP3 TINF2 TK1 TKT TLE4 TM4SF1 TM9SF4 TMC6 TMEM106C TMEM167B TMEM192 TMEM200A TMEM273 TMEM33 TMEM63A TMLHE TMSB10 TMSB4X TNFSF10 TNRC18 TNRC6B TPP1 TPT1 TPX2 TRH TRIM22 TRIM28 TRIM4 TRMT61A TRPV2 TRRAP TSC2 TTK TUBA1B TUBA1C TUBA4A TUBB TUBB6 TUBGCP3 TXNRD2 TYMS TYSND1 UBE2Q2 UCHL1 ULK3 UNG UQCR10 UQCRQ USF1 USP38 USP5 VAC14 VAV3 VPS18 VPS39 VPS51 VSIR WDR18 WDR26 WDR43 WDR91 WSB1 WWP1 YBX1 ZBED5 ZBTB17 ZC3H7B ZDBF2 ZDHHC16 ZER1 ZFP3 ZFP36L2 ZFP90 ZKSCAN3 ZNF134 ZNF14 ZNF181 ZNF250 ZNF280C ZNF445 ZNF518A ZNF521 ZNF551 ZNF573 ZNF586 ZNF692 ZNF7 ZNF76 ZSCAN30 ZSCAN9
